Paper: PMC10520261
Gene lists read by software from the paper's tables and supplementary files (Rummagene). Names were converted to human gene symbols, whatever the organism studied; row order is not kept.

Column: LSA-2023-02124_TableS1.xlsx-Table_S1-gene1
Genes (7): KCNQ2, KCNE3, KCNE1, KCNQ1, KCNQ5, KCNE2, KCNQ3

Column: LSA-2023-02124_TableS1.xlsx-Table_S1-gene2
Genes (6): KCNQ2, KCNE2, MYC, KCNQ5, KCNQ3, CCND1
